Paper: PMC8626465 (part 4 of 5)
Source: Rummagene, which extracts columns of genes from supplementary tables. Genes are given as human symbols even where the study used another organism, and not in the table's order.

Column: 41598_2021_2463_MOESM5_ESM.xlsx-DMR_EC-Unnamed_1
Caption: the lowest number. Out of the 11,299 DMR, virologic failures and EC accounted for **4**  Supplementary Information 5
Genes (1862): SLC16A2, SLC17A9, KRTAP3-3, ITGA9, THG1L, DNAH10, POFUT3, KIAA0319L, TP53BP2, PCDHB15, OR2G3, OSBPL5, MAGEB6, CFAP61, CLEC16A, SUB1, CAST, MYO18A, RHBDF1, STK25, RPL3, MFHAS1, SLC48A1, MVB12B, ZEB2, SH3RF1, RCOR3, NLRP7, GRID2, ABHD8, PAMR1, CNKSR3, HOXA4, MX2, ZNF629, MEF2D, GRIN2A, CYP4X1, NELL1, SLC4A5, MFF, CLPS, AXIN1, LPL, RERG, CCDC149, ARHGAP42, NPAS3, DAB2, NDUFB4, TMPRSS4, MYT1, PROC, SPATS2, SCN5A, NKAIN2, CFAP97D2, UTRN, ASB18, TLE1, WDFY4, SNX13, VSTM2A, EIPR1, IGFBP5, KRTAP1-1, USP24, INPP4A, MEIS2, UMODL1, TMCC2, EML6, CTLA4, WDR13, DPY19L1, HOXA9, TBKBP1, WNT3, ZBTB7C, ACSL1, KCNV1, INSC, XXYLT1, RSPO3, OR51B5, SNX19, CLDN14, PPDPFL, AMZ1, SLC6A18, CLEC9A, GABRA6, POU4F1, CELSR3, NTNG1, SKI, CCDC86, MOSPD2, LDLRAD3, KLHL42, VAPB, DPEP3, NYAP1, ZNF761, TMEM132D, XIAP, RIPK4, ACY1, FREM1, PACRG, GALK2, NOL12, SPTLC2, P3H2, PFKP, ZIC3, THY1, VPS72, CAMKMT, TRPM1, GREM1, VGLL1, SEMA3A, ADAMTS2, PCNX2, CPB2, HK3, COLGALT2, ENAH, PHF8, THOC2, RFFL, PINK1, ZC3H12D, NUDT1, MAOA, ZBTB18, CFAP65, JDP2, TTC16, EFHB, FSCN2, PDGFC, SGMS1, JPH3, LEF1, WIF1, SEPTIN11, PDZRN3, DFFB, BMP1, REX1BD, RAB2A, GALE, SERPINE2, RASA3, HSPG2, KCNA10, ETDC, LRCOL1, STK32B, ZNF331, P2RX6, PDLIM5, ACAA2, KRTAP5-4, PIR, CTNNBL1, PRRG3, EEF1A1, SSUH2, VGLL4, SERPINF2, PCDHGA11, TRIM15, PDZD2, CCR6, WAS, PTH2, TREM2, DKK3, XPC, ZNF143, ERCC6L2, DCSTAMP, CDH20, MELTF, LRP2, MLLT3, ERVK3-1, KATNAL2, PSMA7, TAPT1, PODXL, CATSPERE, CDH22, SAMD9, DNAJB13, SLC18A1, PLEKHO1, TPD52L1, GSTM5, PLIN3, ANGPT2, ATRAID, SUMF1, PLAU, NEXMIF, SPATA18, PCBP3, RANBP3L, SAMM50, PID1, PROK2, MAP1A, FOXI2, LY6L, AKAP12, ADAM23, NXN, VPS35L, ANKRD37, LAMA1, INSYN1, TMEM231, IGHMBP2, EDA, REPS1, TAS2R5, HBP1, NEK6, DCTD, SLC67A2, CCAR2, TGFBR3, SH3KBP1, POLD2, TRIO, ECHDC2, TBCA, FMN2, GATA5, NPAS2, NELFCD, ACSF3, TAGLN3, MCRS1, RNASEH1, ELMO3, BPIFA1, STIM1, ARHGEF9, NNMT, MUC2, TNPO1, SGCD, TNF, ZC3HAV1, SLC6A2, CEP41, LPP, MORF4L1, RNASET2, ZBTB7B, FAM187B, CD36, SIDT1, RAB40C, ANKRD22, CASQ2, RUVBL1, TMEM259, CFDP1, TM4SF20, GABRB3, IL22RA1, DUSP15, SORBS1, NUP160, PRKAG2, DOCK1, KRTAP8-1, BANP, ZNF311, SH3BP5, IL17REL, MFSD2B, PRDM8, SEMA3C, NLRP2, GIMAP2, KNDC1, TERT, HRC, UBE2A, CPT1C, GPR35, AEN, MIMS2, COL6A3, TCEAL2, RNF138, SLC43A1, DPY19L4, VWA5B1, SLCO5A1, HOXC12, C8orf48, ZNF205, WASHC4, CCDC42, ANKRA2, FAM117A, FOXE1, NTN1, MANSC4, FGL1, ATXN1, POLE2, SYBU, CHRNE, C5orf46, KIF13A, CNTNAP2, MIDEAS, ENTR1, NPY1R, ALDOC, DENND2B, QPRT, WDR27, IL10, PHYKPL, DNAH17, SMOX, COL27A1, CLEC14A, C5orf47, FLNA, AP1B1, KLK3, CLNS1A, VPS8, MAGEB17, PSTK, PTPRF, RNF19A, KCNJ5, PDIA6, FGF17, TAP1, DNAH5, ZNF76, RHOBTB2, NANOS2, KCNMA1, GPR39, TRPM4, MRPS27, PRRX2, NFATC1, LIFR, EBF4, CD163, TAC3, ROBO4, SPIRE1, LIPN, MTUS1, OR2M2, ZFR2, CERCAM, HS6ST2, OSBPL3, AADACL2, CLEC5A, SVIL, SLC8A1, OR5AK2, AKR1E2, EXOC6, CYTH3, KCNMB3, TGFBR1, FOLR3, PKP3, OR10W1, TMEM216, RBFOX2, DEFA5, CASP9, C9orf78, BCAR3, MYH15, FNDC3B, ALAS2, TMPRSS11E, ATXN7, ADCY7, SORCS2, NOP56, DMBT1, PRPS2, INSIG1, PDZRN4, MTRF1L, SVOPL, BAHCC1, ABCA13, RPS6KA2, TTYH2, NLGN2, LRTM1, C12orf75, MAPKAPK2, PDE10A, DLG5, ANKRD40, FARP2, CLVS1, MUC19, TRIM29, CERK, CCN1, SEC14L4, CD200R1L, RRBP1, NPHP3, PRRT1, PPP2R2A, MRPL34, PCMT1, SLC6A6, ARHGAP26, LRRC73, GLUL, CHMP3, DDX25, LENG8, CYP3A43, ENDOV, CHRNA5, SOCS1, BARX2, LHFPL2, AFAP1L2, AHR, HNRNPCL1, UBL4B, KCNH6, NMRK1, MTCL1, PATZ1, RFPL2, LHX6, CCDC171, C2orf80, DAB2IP, PBLD, IGSF9B, BEND7, SELL, POU2F3, DOCK5, ZNF239, TEKT4, ADD1, FANCD2OS, AKR1B1, SRPRB, FAM163B, SH3BP2, RET, RAB32, ATP6V1B1, KCNJ15, PRDM16, PGBD5, SLC39A14, KIF5C, PCDH18, MYOM2, TSNARE1, PDIA5, WNT5B, TMEM163, CYB5R2, QPCT, TSPYL5, SBSPON, FAM131B, GALNT15, CELF2, RCOR1, EMC1, IWS1, DCHS2, INTS8, BRF2, CCDC9B, MED24, RAB3C, MAD1L1, JCAD, PPFIA3, FAM13C, RAMACL, B3GLCT, ZNRF3, LAMA5, FHL3, TNXB, SPAG11A, NPR1, NUP50, FSTL4, DRC5, RHCE, ZFP41, ABCC8, RNH1, TAAR5, PLAAT3, RPTN, UROC1, OR2AG2, CLOCK, ST3GAL4, NPFFR1, CLXN, XRRA1, KCNG2, HMCN1, TMEM179, TTC7A, NECAB1, MAST2, USP40, COL5A1, RTF2, OR2G2, C5orf52, FUBP1, DDX17, XRCC5, KRT5, SMCO2, CD83, OR2T1, FRMD4A, SLAMF8, ANXA13, C1orf198, ATP6AP2, DCLRE1C, LRP8, SPSB4, MAP4K4, IL37, LSP1, PPEF2, GRAMD4, TNR, TXNRD2, GAB1, CYTIP, TTC39C, CSRP1, SLC41A3, DGCR8, ZC3H12A, A2ML1, PLG, SLC7A13, SLFN12, SRGAP1, JAM2, CEP164, CIITA, NXPE4, TMBIM1, TNS3, UNCX, MAGEC3, RASSF8, LPGAT1, FOXO1, APOL4, APBB2, FATE1, RRM2, THOC7, ABCC3, GDPD5, SH3BP5L, PLA2G5, MUC3A, PRSS23, TMCO5A, DCLK2, MS4A13, PPP1R16B, MPPED2, IFNK, ZMYND19, OR9I1, EPHA4, MME, GCLC, SMIM24, WDR81, DLGAP2, PARVG, HPX, PODNL1, TAP2, DDRGK1, NFIX, OTX1, NOTCH4, HR, MATN2, FRMD4B, LEPR, DPP6, VPS13B, TAS1R2, TNFRSF25, PATE1, STIM2, GAL3ST3, CLDN16, LOC128125817, PLEKHA7, FLG2, CHRNB3, SLC66A1, FTSJ1, CDK5RAP2, ADAMTS7, COL4A2, ENPEP, CNNM4, ADCY9, PCDH1, FGD5, DDI2, SHANK2, GNAS, RPL22, EPB41L2, DNAI4, RNPC3, DUSP16, SLC35B1, LRMDA, SPECC1L, TRPV4, PIGA, DAP3, LAPTM5, KMT2E, RIPK3, PIK3C2B, PRPSAP2, SLC6A7, MTM1, ZNF696, SPATA13, SPEG, OR2A2, RPP30, NTF4, MAG, WDR19, SDK1, CLDN12, ASAP1, CAV3, TMEM40, FGR, UMPS, OR6B3, CPHXL, CASP7, SPATA1, GPBP1L1, KLF13, TAPBP, GLIS3, MUS81, BICC1, IGFL1, TUSC3, MAEA, RCVRN, N4BP1, NIN, EPAS1, SMARCD3, PMEPA1, TTLL10, DAPK2, SNX12, OR52N2, LRRFIP2, ARHGAP25, ARHGEF28, TFEB, NR4A1, ZFAND3, XK, OR51L1, TRIM3, PIM2, EPPK1, LDHA, ADRM1, SSBP3, CDSN, SLC25A46, SFRP5, YEATS2, OR1G1, SPATA19, PCSK5, ZFP57, TMEM132A, INSM1, OOSP4A, LEFTY1, ARHGEF10L, FGF2, CCDC57, TM4SF1, ABHD17C, RHOC, KRTAP10-5, MCIDAS, SEMA6A, FLNB, CD47, DRC11L, ATP13A1, ACSS2, BSND, WDFY1, PITRM1, TMEM45B, ZSCAN18, TENT4A, PTH2R, CCR8, AP3S2, OR5D13, SCGB1A1, BIN3, NPR3, OR10G2, ABI3BP, ADAMTS8, TUBGCP3, NAALADL2, B3GALNT2, GSDMD, INHA, TRIM23, DOCK10, MACROD2, TEX44, ANTXR1, SLC35E2B, PLXNA2, KCNB1, TSC1, YDJC, MKS1, SLC7A8, PIMREG, SIGLEC12, PTRHD1, KANTR, PBX1, YIPF6, FOXQ1, NRXN3, ZMYND8, CTBP2, OR2B11, ZNF879, NUCLEOLIN, WIPI2, CSF2RA, KCNAB2, ASAP3, LRRN3, HSF4, ITGA3, CREB3L2, C2CD2, APOBEC3H, FGF6, MYH7B, SPATA22, FBP1, PSMB11, PTRH1, ABRA, C12orf56, PHLDB2, AIFM2, CHKB, TRPV2, CARD19, PRR18, PRR22, CCND1, LY6H, NSUN4, SCHIP1, EPB41L1, CEP104, LYPLAL1, EHHADH, NCK2, SLC22A15, ABLIM2, PGAM5, SMOC2, ODF1, RBMS1, GUCA1A, BICRAL, GLI2, SMIM10L2B, SLC14A1, PCNX4, CUL9, LRRFIP1, SLC12A8, GABRR2, CSNK2A3, RFC3, PRKD1, PANK2, IP6K3, GRIA1, INPP4B, AOX1, PRRX1, USP47, STYK1, SLC37A3, PAGE3, GABRA2, ZPR1, FANK1, TBC1D1, IGFBPL1, KCNN2, CHD5, TMTC2, COL25A1, IGSF21, DAGLB, SLCO1B3, MAP3K15, LYPD5, RBM3, PVALB, QTGAL, MUC22, STK32C, PPP6R3, KANK3, DYSF, CALCB, CD274, GET1, PDHA1, RNF10, ERAP2, PHACTR3, PTPRS, TTC21A, ZNF516, CAMSAP2, EXTL3, LMOD2, EFNA2, TGM6, HGFAC, ADHFE1, AVPR2, PPM1L, FYN, MYOC, ATP5MC3, IL1RAP, EXO1, ROPN1B, EGFR, IL1R1, BEGAIN, CFAP36, GLRA1, RIMBP2, PLEKHA4, NHS, CCL2, PTX4, GSE1, RBP1, PLCG2, SPRR1B, CTRB1, SUPT4H1, PPP2R2C, LYZL6, DND1, GRIN2B, CAV2, RAB27B, FAM53A, CHST13, C8orf34, PLIN1, SERPINA2, GPR17, ALAD, IFI44, NR5A2, POLE, TTC13, P4HB, SYCE1, SUPT20H, ATP11A, UNC80, TMEM63C, CEP43, RBMS3, CNRIP1, AADACL3, MOB3C, LPCAT1, AHI1, MUC21, AGO2, MICA, SEMA4D, CLEC1A, RASL11B, MAP3K21, FDXR, ADGRG2, TPRG1, LASP1, UBQLN3, ANK2, MOK, OR14A2, PRSS56, GPCPD1, KIF17, IFT172, NADK2, GUCY2C, MAU2, LRRC14B, IRAG1, PHIP, ADAP1, ACSM4, STX18, NRTN, STMN1, CUL3, ATP2B3, RAB11FIP1, POLG, CACHD1, GPRIN3, USH1G, JAZF1, WNT7A, RASSF2, HDHD5, CYP4B1, C1GALT1C1, HSPA14, PDE1A, PSMD1, UNC13C, MS4A7, TKT, TMPRSS6, HIBADH, BTNL9, SP3, PLCL2, ANK1, MUC5AC, RTL9, BNIP2, GJB3, CCL18, LTBP1, MED15, ITIH5, GSPT1, ADAM12, DMRTB1, SLC37A2, CCKBR, NAV1, ANXA11, ATP2B2, ALDH1L1, SRGAP3, IQSEC1, UROS, MORN5, S100B, UNC93A, IFNW1, GRB10, GFRA2, CREB3L1, THRA, UGT1A4, C1QTNF12, CRIP2, KSR1, GPR135, CTSB, TNFRSF1B, SLC2A1, TNFRSF10C, SERPING1, AGAP1, LHCGR, ACTN1, UGT1A6, CAMK2B, ARHGEF17, CNTN4, ADCY2, SPEF2, GALNT17, WAPL, SYNGAP1, CSRP3, NCAN, GALNT2, POMZP3, HIVEP3, MIER1, TRAF2, EIF3E, BIN1, ACKR1, GM2A, ADCY3, RAB35, OR51E2, HAGH, DUSP1, GPR78, THEM4, ZNF687, SMIM33, ANPEP, MUC5B, DMGDH, TMEM239, SLC22A7, IGF2BP1, ADAM9, FAM184A, CD8A, TAFA5, CACNA1D, CNTN5, SOX5, HIF3A, LTF, PCDHA10, RPN2, DNAJB12, KCNK10, MECOM, PLXNB1, WDR37, NODAL, RND3, PHB1, NCEH1, SOWAHA, GUCA1C, LIPE, C20orf204, KCNH7, CLDN9, NBAS, ITPKB, NFASC, SMYD3, ST3GAL3, AR, PDE2A, TMEM237, ADGRA1, CIT, HIVEP1, PDE6B, MMP8, KLKB1, TSPAN5, ANKRD18B, KCNK17, RPS6, CARS2, NOS3, FPR2, TNFRSF10D, GPR55, ANKRD13A, MUC13, PADI2, MAOB, CDK18, MVK, MOSPD3, OSBPL7, PPP1R15A, KCTD17, ANXA4, SCML2, TSPAN14, LYG2, ZBTB20, MCF2L, TOP3B, AHRR, SH3TC2, TMEM184A, ZBTB17, HSD17B2, ZNF70, TIAM1, NLRC5, DCPS, GOLM1, CEACAM8, TRDMT1, MACF1, PLA2G4D, TSTD2, SYP, SAAL1, KLHL8, SLC10A1, KCNJ1, PRSS37, HTATIP2, SERPINA10, MUC7, TMEM204, GTF2IRD1, CKB, ADAR, RSPO1, PKIB, CRISPLD1, USH1C, PI3, TRPM2, MLPH, NUFIP1, GRXCR2, PGF, WWC1, BACE1, KCTD15, ARHGEF10, CEMIP, LGALS2, SIVA1, DUOX2, ZC2HC1B, GFPT2, ZFP2, MAML3, SENP7, CFAP74, MYLK2, ARHGEF16, CHKA, ATP9B, LRRC3B, CDX1, TSPAN7, ZNF273, IKBKG, PCSK7, OAT, PSD4, NT5C2, PRKAR1B, MRAP, PITPNM2, ALPP, SRFBP1, MS4A10, METAP1, CPSF3, UBALD2, CCDC69, SLC17A5, DARS1, SBF1, GSDMC, RGMA, HTRA4, UBAC2, ZCCHC12, HBE1, IL6, CFAP263, RHOBTB1, NAV2, ATG16L2, PAK2, TIFA, OR2T6, CLIP2, ITGB4, TRAF5, MYF6, FNBP4, SATL1, CHAT, ARHGEF6, OPCML, PFKFB3, WDR72, MAGED1, AGTR1, ZSWIM2, PRCC, PTS, TMEM213, RPH3A, EML1, CD276, GALNT10, GAL3ST2, SPRYD4, MAGEC2, PTGR3, SLC25A4, ATP13A4, DIP2C, ZAN, WSCD1, BCKDK, SEL1L2, RBFOX1, AGAP3, AOPEP, TP73, MRAP2, G6PC2, CIZ1, EPHA6, INPP5D, CNTN2, PI16, ZBP1, TNFRSF21, CD44, SDK2, TRPC4, DESI1, CSTF3, HCFC2, MYOZ3, TREM1, ACTG2, SSC5D, OLFM4, SNED1, PTK7, SEMA5B, FAM180A, GAS6, OSTN, MYH7, EIF5, HLA-DPB1, ELF2, PPP1R3C, HADHB, PLXND1, LGALS7, RD3, TMEM63B, COX20, KLF4, S100P, COL2A1, PPP4R2, ATXN2, SCRIB, LCP2, TTYH3, EGFL7, LRP1B, CLPB, HBG1, MRPL28, MTSS1, PAX8, AGMO, CCN6, ETS1, ZKSCAN7, TMEM45A, NDUFAF5, SNX22, SLC39A12, ALDH1A2, ADARB2, CFAP46, IQCJ-SCHIP1, PTK2, RAMP1, THNSL2, MEST, CACNA1G, OR4X1, IL2RB, MPPED1, MBP, GRAMD1B, MICAL2, GRHL2, PPP5C, ADAM33, SKIC3, PTPRN2, KRT6A, CEACAM3, PRKCI, TMEM200A, PRUNE2, FAAH, RBPMS, NRP1, CCDC6, MYO3A, MDGA1, ANTKMT, PLD2, HTR3A, RYR2, CDK11A, SOHLH2, SAMD3, CCDC146, SPMAP1, GRAMD2B, ARHGAP44, CEP126, NR2E3, MTARC1, BRF1, BTNL8, EFS, TMEM114, KDR, SLC45A1, REG3G, TAMM41, ISCU, UVRAG, HDLBP, OLIG2, NXPH1, PRKAR2B, ROR2, AUTS2, COL14A1, ABCB8, B4GALNT2, CD164, LMF1, MYH14, SERINC2, PUF60, BCL2L10, DUSP2, HLA-DOA, CCND3, HTN3, ZBTB16, APC2, R3HCC1L, CLEC19A, H4C8, PSMD4, ALCAM, HOXB8, L3MBTL1, ADGRL2, DLGAP5, HIPK1, SPATC1L, ST8SIA6, ANKRD11, CTXN3, DUS4L, GABRA5, TNFRSF8, LSMEM1, CUL4B, SMAD6, ZNF536, TET3, DTHD1, NPTXR, PLEKHA2, MYOF, UTP3, SLC25A10, PIPOX, MEGF6, TPRA1, MCOLN3, BCL9L, C5orf58, TRAPPC9, MORF4L2, OPLAH, EOMES, ZFAT, ST6GALNAC2, SLC17A1, LCE1C, ITPR1, BOD1L1, ARID1B, STEAP1B, LEAP2, PARD3B, BCOR, PPEF1, NAV3, FRAS1, UBXN4, PODXL2, CTNNA2, NRAP, ARMC5, CBFA2T3, GFI1, CUTC, SLC41A2, NT5DC2, SHROOM4, KDELR2, ZBTB48, KRTAP13-4, CNTRL, SBSN, DYNLT3, EMX1, SARS1, CHD6, MASP1, TTC22, KCNN3, CAAP1, RAB3GAP2, QTRT1, RBM47, TNNT3, OR11L1, ELF4, TECR, KLRC1, XPNPEP1, AGPAT5, ZFHX2, POMC, GRIP2, SH2D2A, BNIP5, PF4, SLC60A1, LURAP1L, SPSB1, HLA-DQA1, IL9, CPZ, RBPJ, DNAJC6, KIAA1217, GPAT3, DNAAF1, GPX6, MAPKBP1, NMNAT2, CYP11B1, TRAM1L1, MFAP2, FGF16, NPR2, ZNF727, RARA, COL28A1, NR6A1, BPHL, PDE6A, STAT3, KCNIP3, DGKQ, FAM89B, AKAP13, PRH1, PUM2, CHST7, NDUFA9, WNT11, CTNNA1, TMEM130, PNMT, CAPN9, ZCCHC14, DOCK9, SLC2A5, PMFBP1, NTNG2, CACNG4, BMX, ZC3H12C, GREB1, CFAP410, TMEM245, CLINT1, DEPDC5, WHR1, TGS1, GADL1, TRIM54, PCSK6, LIPK, CACNA1H, OSBPL10, PKHD1L1, CRYGB, ABCF2, SCG2, ALPK3, FBXL14, METRNL, KLF15, PSORS1C1, ARNT2, FLYWCH2, FCRLB, MPP7, TNS1, LLGL1, GPBAR1, FER1L6, VAMP2, C16orf89, C3orf80, CD53, OBSL1, CHST15, ZNHIT3, RBM17, EXOC3, CC2D1B, NCALD, CDK5R1, ALPL, CHRNA6, VWA5A, CACNA1S, GPRASP2, CNGB1, PRSS27, MOV10, FLT4, KIAA0513, LAYN, MAB21L4, NPTX1, TH, HPS1, PFKFB4, JMJD1C, GPR50, SLA, ARVCF, CCR2, WNT10A, KCNK3, TTBK1, DPYS, FOXO6, FSCN1, EIF5B, GRID1, ZBTB33, MYH6, ELOA, MYT1L, PCK1, EBF1, PRR23D2, LMO4, B3GALNT1, PSD3, ASPN, KALRN, DNPEP, MYO10, PDE8B, TRIM37, CYP2W1, VAV2, KIAA0930, KHDC1, DNAJB6, MEGF10, ZNF169, RPS28, TFCP2L1, CUBN, VDAC1, LYZL1, VIRMA, MARS2, MBNL2, NRG1, SPMAP2L, CACNA1C, SPAG16, AMPD2, SLC20A2, TTN, BACE2, MGST3, TTLL7, C2orf72, ING5, C22orf42, PLEKHA5, C1orf54, PRR14L, SLC37A4, ZNF619, SOCS3, BMPR1B, SLC9D1, PRDM5, TULP4, IGFN1, MICALL2, CFAP99, PRR5, FAM181B, SYTL4, RAPGEF4, EPHX2, TMCC3, MS4A3, GRM4, PRG3, EXOC2, RCCD1, SOX3, SORBS2, VAT1L, PTPRD, SPON2, E2F7, TCF19, MSRA, MYBPH, LCE1F, DDX24, ATXN7L1, MAJIN, DOCK2, SPTBN1, PRPF40A, EXT1, APTX, RAI14, OR4A47, CSRP2, TGFA, GIN1, LDLRAD4, EGF, CNN3, RPS6KA6, MATR3, KIAA0232, ZNF148, PGAP2, C1orf87, BMPER, BAZ2B, PDXK, C14orf132, FGFBP2, DEPDC1, HMSD, SMYD2, POMT1, LSS, FKRP, SERPINH1, ACTR3, FBRSL1, RNF217, GMNN, KLHL24, KCNMB4, BRWD1, ITGAX, TMSB15A, SLC35B3, MCC, TNIK, ARHGAP8, OR51F2, ZFHX3, PHLPP2, LAMA4, TMEM175, GPC5, DNAAF5, TTYH1, TMEM177, SYN3, ELMOD3, CDC42SE2, TNN, TRIM31, RUNX1T1, DTX2, ADGRB2, MAD2L2, NEU4, ITGA6, PUM1, WDR86, SNX31, SMIM38, PRDM11, WFDC3, SLCO1C1, RBMXL2, CENPC, KIF2C, ACTN2, ACSM6, PLXDC2, KY, SCARB1, KLHL29, SLC16A13, LMTK3, PCDHB9, MEGF11, PLPP2, SLC35D4, EDDM3B, SCRT2, PLP1, REPIN1, FLCN, FAM222A, UBTF, MEIS1, UCK2, RPLP0, RIC3, NLRP10, MS4A1, ORM1, UIMC1, FRY, GRID2IP, DVL1, MEGF8, NIPSNAP3A, CREM, P2RY6, HORMAD1, TASOR2, DISC1, KCNJ4, PDZD8, SP140L, PARP4, TMLHE, CDC14C, OR10G9, OBI1, RGS6, RPS29, ARX, KRTAP19-8, NQO2, CYRIA, BAK1, SLC24A4, C3, NR5A1, RPL13A, RUNX1, LGMN, RAMP3, UTP6, LEMD1, PRSS22, KCNK9, RBFOX3, KRT4, CIBAR2, TCF23, GLRB, GPER1, MPP2, SKA1, PAK3, GABPA, TARBP1, VWA5B2, PCDH19, CHMP7, RPP38, ITPR3, BEX5, CYP4A11, ARSG, CUX1, NREP, NID2, ARHGAP15, OGDH, SIRAL2, MISFA

Column: 41598_2021_2463_MOESM5_ESM.xlsx-DMR_EC-Unnamed_2
Caption: the lowest number. Out of the 11,299 DMR, virologic failures and EC accounted for **4**  Supplementary Information 5
Genes (1862): BMPER, PGAM5, SPMAP1, TAPT1, ADAM33, VAPB, PPP1R3C, ZFHX2, C1orf198, SRGAP3, BMPR1B, CLDN16, NECAB1, ZCCHC14, CDK18, PLA2G4D, SLC25A46, CFAP65, PBX1, HSD17B2, SOWAHA, PHIP, BIN3, TMPRSS6, CFAP97D2, DAGLB, PTK2, NPR3, KCNK9, OSBPL10, PLXNA2, SBF1, KIF13A, NEK6, SLC35D4, OR1G1, FLCN, COL14A1, TNFRSF8, NRTN, TMBIM1, UGT1A4, MAD2L2, MLLT3, GPR55, TM4SF1, GOLM1, CLDN9, ZNF879, SERPINA10, HTN3, LRP1B, APOL4, STYK1, GAB1, PLCL2, EGFL7, CACNA1G, EML6, SH3KBP1, TMSB15A, MTARC1, MGST3, NLGN2, NHS, MUC7, DPY19L1, ATG16L2, TM4SF20, ANKRD18B, ORM1, CUX1, THRA, N4BP1, RNF19A, FYN, CERCAM, ERAP2, IRAG1, CFAP36, DLGAP5, SMIM10L2B, KLF13, SPATA1, MRPS27, CARD19, PCSK6, TMEM130, TMPRSS4, KLK3, SOX3, SLC37A4, CCDC149, OR52N2, EMC1, MSRA, TMEM179, SYTL4, ALPL, ZBTB17, DNAAF1, PCDH19, FGFBP2, CLPS, C5orf58, ARHGEF28, KCTD15, OR51E2, PTPRD, OR51L1, SERPINF2, TRIM54, TMEM231, PCNX2, BRF1, KCNK3, SPATS2, FNDC3B, APBB2, SPATA19, ADRM1, ABCB8, CCDC9B, ADAM23, MCF2L, CD274, RIC3, TAC3, RAMP3, PPP6R3, DAB2IP, ZKSCAN7, RASSF8, EPAS1, CYP4X1, ALDH1L1, CHD5, ZFP2, KIAA0319L, NOL12, CIZ1, XPC, VWA5B1, LASP1, SERPINH1, ADCY7, RPS6KA2, WNT10A, APC2, ARHGEF9, MARS2, SCARB1, DEPDC5, DOCK2, CEP43, GRIN2B, SSUH2, PPP2R2A, P3H2, WWC1, CDH20, DISC1, YDJC, A2ML1, SLC25A10, GNAS, DPP6, ZBTB33, KY, OTX1, ZNF331, PGBD5, DEFA5, INSC, ETDC, FOLR3, ABCC8, ENDOV, GRID2, SAMD3, PPP2R2C, CLEC16A, ADAMTS2, EPPK1, RCOR3, CIT, GABRA5, NR5A2, CEACAM3, SH3BP5, TNFRSF10D, RHBDF1, MPPED1, TRAF2, B3GALNT1, LHX6, PLA2G5, ST6GALNAC2, SLC45A1, RPP30, WDR13, RRM2, ZBTB7B, CCDC69, CBFA2T3, CARS2, CHRNA5, CD36, TSPYL5, CTNNA1, C2orf80, ZBTB7C, SH3TC2, VWA5B2, DPYS, RAB27B, SPTLC2, PRKCI, ERVK3-1, DEPDC1, LAPTM5, NTNG2, NUP160, SYCE1, STIM2, APTX, METRNL, MCOLN3, FKRP, DCLK2, SLC48A1, UVRAG, GATA5, AVPR2, CLPB, GLRA1, LDLRAD3, HTRA4, CDK11A, MBNL2, GRB10, PSTK, SGCD, ZC3H12D, ADCY9, EPB41L2, RNF10, UBALD2, OPCML, FSTL4, IP6K3, TGFBR3, ADHFE1, SORCS2, GLRB, PKIB, CLEC19A, IL22RA1, SHANK2, KALRN, TMEM132D, WDFY4, NR6A1, RBMS3, ELOA, FAM163B, DNAAF5, RAPGEF4, GMNN, INHA, SEC14L4, MEST, PDE1A, TUBGCP3, CPT1C, NQO2, ADAMTS8, SYP, PLAAT3, NXPH1, HGFAC, IFT172, MYO18A, MVB12B, SLC14A1, FGD5, DKK3, UNC13C, TGFBR1, PHLDB2, NID2, TAAR5, PDE10A, ABRA, SLC20A2, USP24, TTC16, MOV10, OLFM4, GTF2IRD1, EMX1, VIRMA, ACTR3, CYTH3, PGAP2, AADACL2, FLT4, OR10G9, NFIX, MAG, CRISPLD1, CFDP1, AHR, PATE1, NTNG1, BACE1, LYPLAL1, GRIN2A, WDFY1, DPEP3, MAJIN, FREM1, C3orf80, PF4, NIPSNAP3A, MBP, VGLL4, SRGAP1, OR2G3, ATXN1, UBTF, ASAP3, OR2M2, UCK2, SSC5D, VWA5A, GRIA1, LTBP1, TNF, EIF3E, FRY, CDK5RAP2, POLE2, CHST15, DUSP16, VAT1L, HK3, ALDOC, ZC3H12A, TMEM63C, SNED1, LCE1C, FBXL14, NPAS3, CHST7, GRID1, LRTM1, ARHGEF17, TRIM37, GPR17, RET, RSPO1, GRAMD4, ARHGEF10L, SPATA22, TAS2R5, OR51B5, TRAPPC9, EGF, SFRP5, DGCR8, TIFA, NKAIN2, TMLHE, RHOBTB2, ANPEP, KIAA0232, ENAH, CACNA1S, JCAD, CAPN9, CLDN14, TAMM41, NADK2, PKP3, C12orf75, NUFIP1, DDI2, AIFM2, SORBS1, FHL3, FAM13C, CHMP7, NELL1, WNT5B, QPCT, FSCN2, TPRA1, HTATIP2, KDR, GPAT3, IGFBPL1, PHF8, FARP2, MAU2, SLC6A7, OBSL1, KRTAP19-8, SERPINA2, KRTAP8-1, SIVA1, PNMT, BANP, TMEM40, MELTF, MAB21L4, LMF1, SPECC1L, RSPO3, PTPRN2, SUPT20H, S100P, CPZ, NR4A1, KIAA0930, FLG2, EIF5, SBSPON, NPAS2, SLC35B3, ZBTB20, ADAR, TRPC4, LYG2, IWS1, MCIDAS, ROBO4, C8orf34, USP47, ZMYND19, RASA3, CLXN, SPATA13, EHHADH, FAM131B, ITIH5, PFKFB4, TRPV2, OR5AK2, LPGAT1, WDR81, TSPAN14, GPBP1L1, CNKSR3, CSRP2, BRF2, ZNF619, CFAP61, C2CD2, SLC17A1, CUL3, IGFBP5, CNTRL, GPRIN3, SAMM50, MACROD2, PODXL, NANOS2, CASP7, RBPMS, NPFFR1, PCDH18, MEGF10, NXPE4, DND1, HMCN1, PRPF40A, DPY19L4, CPB2, LRP8, PFKFB3, ZNHIT3, OSBPL7, OR10G2, PPP4R2, ATP13A1, RBM3, G6PC2, NUCLEOLIN, HBE1, PDZRN4, LPCAT1, PADI2, MCRS1, PI16, MX2, COL27A1, SEMA4D, TTYH2, METAP1, ALPP, ARNT2, FLNB, CACHD1, SLC18A1, TFEB, DUOX2, CSRP3, NUDT1, RBPJ, UBE2A, KATNAL2, DNAH17, HADHB, ATXN2, KCNG2, PRRT1, PI3, WNT3, SKA1, PCNX4, HTR3A, HBG1, HLA-DQA1, TMCO5A, TRPM2, RBM17, NNMT, SCHIP1, SH3RF1, USH1G, DRC11L, EPHA6, MED15, OLIG2, KCNJ4, DYSF, TEKT4, ERCC6L2, EBF1, USH1C, RHOBTB1, GPR50, PCDHA10, TCF19, DTHD1, TBCA, PRR14L, GPRASP2, NOTCH4, ZNF143, ZNF70, QTRT1, DUS4L, MORF4L2, WIF1, ITGAX, ECHDC2, CAAP1, GSE1, ADAMTS7, LSMEM1, HLA-DPB1, ARID1B, GABRA6, TSC1, QTGAL, CACNA1H, STX18, AP1B1, YEATS2, NXN, EBF4, PCDHGA11, CCL2, ARMC5, TRIM15, SLC6A2, WIPI2, SCRIB, MORN5, GCLC, PCDHB9, ELF2, KANTR, SPAG16, PKHD1L1, ABCC3, SLC67A2, MOK, RBP1, FBRSL1, NTF4, PRCC, RBMS1, FGF6, MTSS1, TAPBP, CELSR3, BAK1, NODAL, RBMXL2, DNAI4, CASP9, KCNV1, KLRC1, TTYH3, EXO1, BTNL9, UNC93A, PTH2, UMODL1, ADGRL2, ZBTB48, SLC17A9, IGHMBP2, KIAA1217, POU4F1, GABPA, CEP164, SLC7A8, IGFN1, KCNJ15, GIN1, LTF, LRRFIP2, S100B, MAEA, TRAF5, KMT2E, GPR39, SAAL1, FPR2, EPHA4, LRRFIP1, NPTX1, BMP1, TBC1D1, CAST, TSPAN5, RPTN, GPR135, FGF17, KCNMB4, TTC7A, OR4X1, RANBP3L, ADGRB2, PDE2A, C20orf204, SNX31, ADCY2, CACNA1D, PAK3, TTLL10, CDK5R1, SERINC2, NPY1R, IL17REL, PAGE3, PIM2, GJB3, CD8A, ENPEP, MANSC4, LCE1F, ANKRA2, FGF16, STMN1, ARHGAP8, AKAP13, SPAG11A, DCSTAMP, H4C8, SKI, CLEC9A, PRSS56, WDR19, HSPG2, TTBK1, COL4A2, FAM180A, KLHL29, GLIS3, PLXNB1, GSPT1, P4HB, ZNF629, IL10, INPP4B, AXIN1, EOMES, SOCS3, SEL1L2, PTRH1, LSP1, PUF60, SHROOM4, C1GALT1C1, PDHA1, RUNX1, YIPF6, ZNF76, BCL2L10, MVK, P2RX6, OR2B11, OAT, NOS3, REX1BD, COX20, CCR6, CD83, CLOCK, SPMAP2L, CYP4B1, SLAMF8, SVIL, WNT7A, CDC42SE2, PHACTR3, RNH1, ZAN, EEF1A1, TCF23, FLNA, TARBP1, FGF2, IL9, KCNJ5, MOSPD3, FRMD4A, RPS29, CYP2W1, IL37, BOD1L1, ASPN, B3GLCT, PLEKHA7, WAS, NYAP1, REPS1, SMYD3, KCNH6, ARVCF, THEM4, CNNM4, HYDIN, DMRTB1, RBFOX1, SCN5A, KCNMB3, VAMP2, TSNARE1, ANKRD13A, ROPN1B, FAM187B, TP73, CELF2, ACAA2, FGR, TMEM239, PRR22, DMGDH, FOXO6, GRM4, SMIM24, AR, OSBPL5, NLRC5, PIPOX, ZBTB16, PTH2R, BAHCC1, STK32B, RND3, FANCD2OS, SORBS2, CUBN, MYO3A, MAD1L1, FCRLB, CYP3A43, SIGLEC12, PLEKHA5, UTP6, NIN, LRCOL1, RAB11FIP1, CLEC14A, IFNW1, CFAP74, KLF15, PRSS37, PCSK7, NDUFA9, XXYLT1, PRDM5, TAGLN3, ING5, PPDPFL, CREM, MUC19, PPFIA3, ACSF3, PARVG, CFAP410, GPBAR1, KLHL8, MAP3K21, CD44, TTN, MAOB, DAP3, NLRP2, ZNF239, ZNF117, FGL1, SLCO5A1, TAP2, TNS1, SP3, ZNF311, LEF1, CRIP2, DUSP15, ZNF148, LHFPL2, RPS6KA6, TRPM1, ZNF687, GRID2IP, CD276, REPIN1, OR51F2, PIGA, PRPSAP2, FLYWCH2, AFAP1L2, ARHGEF16, SATL1, HIBADH, ARHGAP15, VDAC1, DNAJB6, TMEM175, KCNJ1, ROR2, SLC24A4, GALK2, SPATA18, SIDT1, EPHX2, ZNF205, ZCCHC12, KLHL24, SLC41A3, RAI14, KRTAP3-3, SEMA3A, SLC10A1, EFNA2, HDLBP, DOCK5, PSMD1, JAM2, DDX24, IQCJ-SCHIP1, GPR35, TMCC2, GABRA2, ALDH1A2, ZFP41, CYRIA, LENG8, PBLD, FAM53A, AKAP12, C1orf87, FRAS1, CIBAR2, CAMSAP2, LEPR, TMEM245, COL25A1, PRR23D2, RCOR1, TNS3, JAZF1, MYOC, TRPM4, SPSB4, ARX, UNC80, C5orf46, ZNF696, RAB32, RIPK4, SMOC2, KNDC1, EXTL3, TREM2, HDHD5, TERT, MEIS2, MIER1, MICAL2, GADL1, HCFC2, WDR86, PTGR3, ATXN7, KLHL42, WDR27, PPEF1, LEFTY1, ATP9B, C5orf52, PRKD1, RGS6, RPS28, CCL18, SUMF1, LY6L, RIMBP2, MFHAS1, PARD3B, ANKRD22, THNSL2, HR, PODNL1, MAML3, C16orf89, RFPL2, KCNIP3, MYOF, PALM2AKAP2, OR14A2, THOC2, RFFL, MICA, CHD6, MTM1, FUBP1, TPD52L1, SSBP3, INSYN1, TMEM132A, SLC4A5, RPS6, SYNGAP1, CHMP3, ZPR1, PODXL2, UNCX, ACTN1, LEAP2, MRPL28, MPP2, AGTR1, SMIM33, SNX19, CCDC171, SOCS1, CALCB, KCNB1, POMC, LAMA5, PRKAR2B, PDGFC, BSND, SPEG, CNRIP1, UBL4B, TEX44, INPP5D, NTN1, DNAH5, SCGB1A1, NPEPL1, OR2AG2, FAM89B, HLA-DOA, ADGRA1, OR2T6, AHI1, RASSF2, TMEM216, LYZL1, MRPL34, NSUN4, MAGEC3, GPR78, PHB1, KANK3, CFAP263, RERG, KLKB1, KRT5, ADARB2, TCEAL2, GREB1, TET3, PRRX1, PRR18, CD53, VPS8, MYF6, PSMA7, SLC39A12, GLUL, SLC16A13, RIPK3, ADGRG2, MDGA1, PDZRN3, MYOM2, CFAP46, L3MBTL1, CYB5R2, MOSPD2, PAX8, PRKAG2, ALAD, PLXDC2, ITGA6, ZC2HC1B, HORMAD1, LAMA1, NAALADL2, ELF4, CLNS1A, MAGED1, DENND2B, ZEB2, OR2A2, PLIN1, SEMA6A, PRPS2, OSTN, ZSCAN18, SGMS1, MAGEB6, INSIG1, SLC16A2, MYH7B, SLCO1B3, TMEM204, SH3BP2, LGMN, FOXO1, C22orf42, GUCY2C, MAOA, PTRHD1, PPP1R16B, FATE1, LRRC3B, ATRAID, EIF5B, ARSG, RNASEH1, GALE, COL28A1, AMPD2, MS4A10, PRDM11, MS4A13, PTPRS, KIF5C, PDZD8, ZIC3, C2orf72, CCDC42, ABHD8, NAV1, ARHGAP44, NPTXR, SLC25A4, CCDC57, WNT11, RTL9, TMEM63B, PCDH1, CHRNE, OR6B3, PSD4, PSD3, ELMOD3, FOXQ1, CCN1, BTNL8, PINK1, ACSL1, RNF138, GSDMD, PDE8B, TNFRSF25, KSR1, DNPEP, DGKQ, AMZ1, XRCC5, ANKRD37, TRIM31, PDE6B, TASOR2, IQSEC1, PTX4, NUP50, OBI1, PGF, TECR, SP140L, ALPK3, ENTR1, SLC6A6, MUS81, MRAP2, IL1RAP, KCNA10, MAGEB17, LIFR, SOX5, IGSF21, CRYGB, CHAT, PDLIM5, ALCAM, RD3, PCMT1, GRHL2, ARHGAP25, TTC13, MECOM, GABRB3, P2RY6, JMJD1C, TMPRSS11E, RRBP1, C1orf54, MTRF1L, MEF2D, UROC1, CFAP99, RTF2, HIF3A, CSRP1, BIN1, LRRC14B, INSM1, CERK, CTNNA2, RFC3, GALNT10, NR2E3, ODF1, VPS13B, RAB2A, FSCN1, MS4A1, TNPO1, TNXB, HOXB8, C1QTNF12, RAB3GAP2, STK25, LPL, TNIK, ZNRF3, MICALL2, RPH3A, BICRAL, VPS72, ADAM12, MYH6, SYN3, ACKR1, ZC3HAV1, SLC39A14, HS6ST2, TMEM184A, IGSF9B, SLC8A1, PLPP2, CAMK2B, CLVS1, MPPED2, SELL, GPER1, TPRG1, MASP1, VAV2, AGPAT5, ATP2B2, ZNF727, PUM2, LDLRAD4, PPP5C, CCR2, TAP1, ANTKMT, THOC7, MYT1L, MIMS2, CTNNBL1, FAM181B, DNAH10, CDX1, OR2G2, LGALS2, TSPAN7, SLC12A8, RNASET2, SCML2, TAS1R2, BCL9L, MATN2, KRTAP13-4, ACSS2, DOCK10, CNTN4, CD164, LDHA, TMEM114, PCSK5, PSORS1C1, LIPN, PRRG3, LY6H, CHRNA6, CCKBR, MYH7, GUCA1C, ZFAND3, DRC5, CATSPERE, DVL1, AADACL3, C12orf56, ANK1, TRIM23, TBKBP1, PLG, E2F7, NOP56, MFAP2, PRSS23, LRRC73, PATZ1, PAK2, COLGALT2, CIITA, CCR8, FAAH, CKB, NEU4, TTC39C, PRSS27, LMO4, PMFBP1, SKIC3, LMOD2, AUTS2, SYBU, DCTD, INTS8, MRAP, PDIA6, IGFL1, NPR1, GRIP2, SUPT4H1, PDIA5, TSTD2, CEACAM8, ZFHX3, CLEC5A, ST3GAL3, ZNF516, BACE2, AOX1, GREM1, TAFA5, CYP4A11, MYO10, KDELR2, DUSP2, SPTBN1, C9orf78, SLC22A15, JDP2, PRDM8, FRMD4B, DDX25, CD200R1L, SPRYD4, EXOC2, TH, CTSB, GRAMD2B, GFPT2, KCNH7, GFRA2, ACY1, PPP1R15A, PDE6A, UGT1A6, SMAD6, EGFR, INPP4A, NELFCD, MED24, EXOC6, SPSB1, STEAP1B, NFASC, ZNF169, GM2A, EML1, PRUNE2, SLC6A18, POMT1, HRC, RAB35, CENPC, SENP7, MATR3, STIM1, HOXA9, CTLA4, HSPA14, GET1, DOCK1, NT5C2, ARHGEF10, HPX, BAZ2B, TXNRD2, GIMAP2, RBM47, PCK1, EPB41L1, FBP1, ZSWIM2, CCND3, ANKRD11, SOHLH2, UBQLN3, MUC5AC, PIR, ACSM4, ATP2B3, PRDM16, MLPH, PPM1L, MUC22, PANK2, PAMR1, NRG1, MUC21, SLC66A1, HOXC12, MAPKBP1, PUM1, CAV2, ZFAT, GPC5, MACF1, CNTN2, RNPC3, CD47, TOP3B, EFS, HIVEP1, MYH14, SLC17A5, LIPK, DUSP1, FNBP4, MCC, THY1, BNIP5, FOXE1, LPP, TENT4A, SPIRE1, SIRAL2, CUTC, PARP4, ANK2, KIF17, SBSN, MPP7, PLD2, BICC1, C5orf47, WHR1, XIAP, SLC43A1, NLRP10, ZMYND8, VSTM2A, LCP2, NPR2, UBAC2, CNGB1, GPX6, SPEF2, AP3S2, EFHB, CUL9, SNX12, R3HCC1L, UROS, SNX13, RNF217, FANK1, CHKA, CYP11B1, RYR2, ITPKB, POMZP3, ANXA4, MME, CTXN3, SDK2, DAB2, TNFRSF21, RHOC, CCN6, SEMA5B, ST8SIA6, DARS1, C8orf48, BPHL, AKR1E2, KCNK17, TMEM177, VPS35L, PLP1, SLA, CLINT1, TMCC3, PDZD2, TRIM3, DNAJC6, TNNT3, PRRX2, UTRN, DLG5, LLGL1, KIAA0513, PLEKHO1, IL2RB, MEGF6, DCPS, DNAJB13, MYOZ3, BEGAIN, KRTAP1-1, SLC7A13, CHST13, SCRT2, OR5D13, TMTC2, TNFRSF10C, TNN, TTLL7, ANXA13, KHDC1, LAMA4, CD163, GAL3ST3, SMARCD3, SEMA3C, RPL13A, GRAMD1B, ZNF536, SDK1, PTPRF, FMN2, PROC, TRIM29, MKS1, PMEPA1, CPHXL, AOPEP, MFF, PRG3, NAV3, ADAM9, BCOR, SMOX, ACTN2, ZFP57, KIF2C, MISFA, HPS1, SLC22A7, BRWD1, RBFOX2, SLC9D1, PHLPP2, CNTNAP2, LMTK3, TIAM1, CNN3, SPATC1L, APOBEC3H, ACTG2, HIPK1, AHRR, POLE, OGDH, KCNMA1, PROK2, XPNPEP1, AGMO, TFCP2L1, MAP4K4, LHCGR, RPL22, TTC22, GRXCR2, SLCO1C1, KCNN3, MORF4L1, PACRG, PTK7, SMYD2, TRIO, NRP1, TGFA, NMRK1, TNR, IKBKG, ADAP1, AGAP3, OR11L1, RPLP0, MUC2, IL1R1, ITGA3, AKR1B1, UBXN4, GSTM5, ZBTB18, ATP6AP2, HSF4, EXOC3, TGM6, PLXND1, ANTXR1, GAL3ST2, SLC35B1, ZNF761, WDR72, ITPR1, BMX, SMCO2, SLC41A2, TRPV4, KRTAP10-5, JPH3, DFFB, SLC37A2, GALNT2, IFNK, CSTF3, EDA, MTUS1, CNTN5, BEND7, C3, TREM1, TMEM237, LYZL6, LYPD5, STAT3, AGAP1, NCALD, PLIN3, PCBP3, FDXR, TKT, UTP3, MMP8, DTX2, ASB3, CASQ2, FAM184A, KCNK10, SLC60A1, CTRB1, SLC35E2B, RARA, TGS1, SPON2, RASL11B, UMPS, NDUFAF5, WDR37, TMEM163, ANXA11, DDRGK1, SH2D2A, NT5DC2, LIPE, GABRR2, NMNAT2, ATP5MC3, GFI1, GALNT17, PLCG2, MEGF11, DMBT1, RBFOX3, PLEKHA4, ARHGAP26, RAMACL, CEP126, PVALB, ZC3H12C, ANKRD40, ZBP1, DAPK2, HBP1, WSCD1, ISCU, WFDC3, CTBP2, CYTIP, DESI1, TMEM200A, ALAS2, GSDMC, HAGH, ATXN7L1, CCDC6, MAP1A, MEIS1, COL5A1, STK32C, USP40, MTCL1, MAPKAPK2, PIMREG, B3GALNT2, OR10W1, CDSN, PSMD4, HNRNPCL1, LAYN, LURAP1L, SUB1, ADD1, DYNLT3, OR9I1, NCAN, WAPL, TMEM45B, PRR5, PRKAR1B, NAV2, DNAJB12, PPEF2, BEX5, THG1L, FOXI2, MYT1, ELMO3, QPRT, KCNN2, ATP11A, SCG2, TTYH1, CEP41, LGALS7, RUNX1T1, UIMC1, ITGB4, CHRNB3, GAS6, CEP104, CDC14C, XRRA1, CSF2RA, B4GALNT2, OPLAH, NRAP, RPP38, PRSS22, IFI44, BCKDK, FER1L6, RCCD1, LEMD1, PFKP, MYH15, NCK2, MAGEC2, SEPTIN11, TULP4, PLEKHA2, BCAR3, HIVEP3, COL6A3, MIDEAS, ABCF2, RGMA, NREP, ITGA9, RAB3C, PTS, LRP2, OSBPL3, HMSD, PCDHB15, XK, ACSM6, ARHGEF6, CCAR2, KLF4, LRRN3, POLG, CHKB, SAMD9, SH3BP5L, DDX17, COL2A1, TRDMT1, LSS, ARHGAP42, POU2F3, MEGF8, PITPNM2, GLI2, TMEM45A, SERPING1, SERPINE2, ITPR3, SVOPL, ABHD17C, NFATC1, NRXN3, CCND1, WASHC4, PRH1, MAST2, SRFBP1, MFSD2B, SLFN12, CAV3, GDPD5, MUC5B, FTSJ1, RHCE, SLC2A5, MAP3K15, NCEH1, CCDC146, POLD2, ADCY3, NPHP3, OR4A47, BNIP2, TNFRSF1B, CUL4B, SRPRB, TUSC3, MS4A7, KCNAB2, PITRM1, CACNG4, EXT1, TLE1, DCHS2, TRAM1L1, CREB3L1, IGF2BP1, ATP13A4, CDH22, OR2T1, C14orf132, DIP2C, EDDM3B, NBAS, TTC21A, FAM117A, HOXA4, ABI3BP, DCLRE1C, KRT4, ST3GAL4, CEMIP, EIPR1, CLDN12, KRT6A, SLC2A1, REG3G, ATP6V1B1, KRTAP5-4, NDUFB4, BPIFA1, LRMDA, CAMKMT, ASAP1, NR5A1, MOB3C, TMEM259, MYBPH, KCTD17, ETS1, SNX22, PID1, PSMB11, GUCA1A, SPRR1B, ABCA13, MUC3A, PLAU, NEXMIF, MYLK2, SLC37A3, RCVRN, ABLIM2, CPSF3, DLGAP2, POFUT3, CREB3L2, RAB40C, CCDC86, FAM222A, ZFR2, RAMP1, TP53BP2, CLIP2, AEN, NLRP7, ANGPT2, PIK3C2B, TMEM213, VGLL1, PHYKPL, CC2D1B, MUC13, RUVBL1, RPL3, IL6, CACNA1C, CSNK2A3, BARX2, DOCK9, PDXK, MS4A3, ASB18, RPN2, CLEC1A, GPCPD1, GALNT15, ZNF273
